Paper: PMC11126619
Source: Rummagene, which extracts columns of genes from supplementary tables. Genes are given as human symbols even where the study used another organism, and not in the table's order.

Column: 41698_2024_612_MOESM1_ESM.pdf-44-Unnamed_0
Genes (17): ACO1, AGPS, ATF3, ATG3, CHAC1, EGR1, EPAS1, FTH1, KLF2, MIB2, NR1D2, PAQR3, PPARG, SLC7A11, TGFB1, TIMM9, ULK2

Column: 41698_2024_612_MOESM1_ESM.pdf-45-Unnamed_0
Genes (22): AHCY, ATF2, ATF4, CA9, CAV1, ETV4, HSPA5, KIF20A, NT5DC2, P4HB, PARK7, PARP4, PLIN2, PRDX1, PRDX6, SCD, SRC, TFRC, TMSB4X, TP53, TXN, VCP
